Source: Rummagene, which extracts columns of genes from supplementary tables. Genes are given as human symbols even where the study used another organism, and not in the table's order.

Genes (113): AFP, ALB, ANAPC10, APCS, ATF3, ATN1, ATP6V1E1, BAG1, BIN1, BRPF1, CARD16, CDKN2AIP, CKS1B, CKS2, COG7, COMMD10, COMMD3, CP, CSNK2B, CSRP1, CWC15, DES, DUSP3, EIF4E2, EMC6, EPN1, ESF1, FIP1L1, GAR1, GK, GLT8D1, GOSR2, GTF2F1, GTF2H1, H1-0, H1-2, H1-6, HDGFL2, HMGN5, HNRNPH3, HSPA1B, HSPA2, HSPA8, JUN, KRT82, KRT83, LSM14B, LXN, MASTL, MAZ, MFSD1, MPRIP, MRPL53, MT-CO3, NDUFS6, NOP16, NUDT3, NUP42, PAAF1, PDCD10, PDCD2, PGAM5, PKP3, PLSCR1, PM20D2, POM121C, PTGS1, PTS, PUS7L, RBM27, RBMS1, RBPJ, REEP4, RIOX1, ROCK1, RPL19, RPL29, RPL35, RPL36A, RPL39, RPS15, RPS19, RPS7, SAP30BP, SERPINB6, SLC39A7, SLC4A1AP, SMARCE1, SNCG, SNRPC, SOAT1, SSU72, STRN4, SUN1, SURF2, SURF6, TAF15, TMEM258, TNRC6B, TRAFD1, TTC9C, TUBGCP4, UBAC2, UFD1, UFM1, UQCRQ, VPS26B, VPS4A, WDR44, YBX1, ZNF546, ZNF622, ZRANB2
Column: 41467_2025_59457_MOESM8_ESM.xlsx-Fig_4j-node2

Genes (273): AAMP, AARS2, ABI1, ACAA1, ACADSB, ACADVL, ACOX3, ACSF2, ADCY5, ADD1, ADD2, ADD3, AGO2, AKT1, ALDH2, ALG2, ANAPC1, AP2A2, APP, ARAF, ARFGEF1, ARHGEF12, ARHGEF7, ATG3, ATM, ATP1B1, ATP2B1, ATP5F1D, ATP6AP1, ATP6V0A2, ATXN2, ATXN2L, AURKB, BABAM1, BAG2, BCKDHA, BCKDHB, BICD2, BLM, BRIP1, CAPRIN1, CASK, CASP3, CAV1, CCM2, CDC20, CDC45, CELF1, CEP131, CHMP3, CHUK, CKS2, CLINT1, CLNS1A, CLTCL1, CNBP, CNNM3, COG5, COIL, COMMD3, COQ5, COX6B1, CPEB4, CPSF2, CSNK1E, CSNK1G3, CSNK2B, CTNNA1, CTNND1, CYB5B, DAZAP1, DDX20, DERL2, DHTKD1, DICER1, DKC1, DLAT, DLG1, DLST, DOCK1, DOLK, DOLPP1, DPAGT1, DST, DVL2, DVL3, EARS2, ECHS1, EGFR, EIF6, EMC3, EP400, EPHA2, EPHA7, EPN1, EPS15L1, ERAL1, ERCC4, ERLIN2, F2, FARP2, FASTKD2, FBL, FMR1, FOXRED1, FUS, FXR2, G3BP2, GAA, GAB2, GABARAPL2, GBA1, GEMIN4, GFM2, GLDC, GLS, GLUL, GNA11, GNA13, GNA14, GNAI1, GNAQ, GOLGA2, GPX4, GRK2, GTPBP6, HBA2, HGS, HMGN1, HMGN2, HMGN4, HNRNPF, HRAS, IMPDH1, INPPL1, INTS13, ITPR1, KCTD10, KDM3B, KEAP1, KIF15, KIF23, KIF4A, KLHL13, KPNA4, KRIT1, L3MBTL2, LAMTOR1, LAMTOR2, LAMTOR3, LAMTOR5, LARP4B, LIG1, LPCAT3, LYN, MAD2L2, MAP1B, MAP1LC3A, MAPRE1, MCM3AP, MED1, MEN1, MMS19, MRPL10, MRPL11, MRPL14, MRPL24, MRPL3, MRPL33, MRPL53, MRPS12, MRPS15, MRPS16, MRPS18B, MRPS2, MRPS21, MRPS23, MRPS24, MRPS26, MRPS5, MSI1, MSI2, MT-CYB, MTMR4, NBR1, NCAPG2, NDUFA10, NDUFB3, NDUFC2, NDUFS8, NELFCD, NMD3, NOB1, NRP1, NUP210, NUP50, NUP54, NUP62, NUP88, NUP98, OPTN, OSBPL11, PAICS, PARD3, PCBP2, PCM1, PCNT, PDCD10, PDGFRB, PDPK1, PDXK, PELO, PFDN4, PIK3C2A, PIP4P1, PIP5K1A, PLCB3, PLK1, PLXNB2, POLR1E, PRAME, PRC1, PRKACB, PRKAR1A, PRORP, PRRC2C, PTEN, PTP4A2, RAF1, RANBP1, RANBP2, RANGAP1, RAP1A, RASA1, RBMX, RMI1, RNF31, RPL10L, RPL14, RPL27A, RPL28, RPL6, RPS23, RPS8, RRAS, RRAS2, SDHB, SDHC, SF3B5, SHMT1, SMAD4, SMARCA2, SMG1, SMG7, SMN1, SNRPF, SNU13, SOS1, SP100, SQSTM1, SRC, SRSF10, SUMO1, TARDBP, TELO2, TIA1, TRAF1, TRAF2, TRMT10C, TSLIG3A, UBE2C, WBP2, YTHDF2
Column: 41467_2025_59457_MOESM8_ESM.xlsx-Fig_5h-Fig_5h

Genes (277): ACADSB, ACADVL, ACOX3, ADD2, ADD3, AP4M1, ARHGEF7, ARL1, ATP6V0A2, ATP6V0D1, ATXN2L, BCKDHB, BLM, BRIP1, CASP3, CAV1, CDC20, CDC45, CDK4, CHUK, CKS2, CLTCL1, CNDP2, COG8, COMMD9, COQ8A, CPT2, CTNND1, CYB5R1, DDX20, DFFA, DICER1, DLAT, DLG1, DLST, DOCK1, DOLPP1, DPAGT1, DPM3, DVL2, DVL3, EARS2, ECHS1, EGFR, EMC3, EMC8, EPB41, EPHA2, EPN1, EPS15L1, ERCC4, F5, FBL, FLOT2, FMR1, FUS, FXR2, G3BP2, GAB2, GABARAPL2, GAK, GCDH, GEMIN4, GLA, GLUL, GNA13, GNAI1, GNAO1, GNAQ, GOLPH3, GPX7, GRK2, GRSF1, GSDME, GULP1, HGS, HIBADH, HIP1, HMGCS1, HMGN2, HRAS, IDH3A, INPPL1, INTS4, ITPR1, KIF23, KIF4A, KLHL13, KRIT1, LAMTOR2, LAMTOR3, LAMTOR5, LLGL1, LSM12, LYN, MAD2L2, MAP1B, MAP1LC3A, MAPRE1, MBNL1, MED20, MMS19, MORF4L2, MOV10, MRPL11, MRPL14, MRPL24, MRPL3, MRPL33, MRPL53, MRPS12, MRPS15, MRPS16, MRPS18B, MRPS2, MRPS21, MRPS23, MRPS24, MRPS26, MRPS5, MSI1, MSI2, MT-CYB, MTIF2, MVB12A, NBR1, NDUFA10, NDUFB3, NDUFC2, NDUFS8, NHEJ1, NMD3, NOA1, NOB1, NOLC1, NSUN4, NT5C1A, NUBP1, NUDT2, NUFIP2, NUMB, NUP50, NUP54, NUP62, NUP88, NUP98, OPTN, ORC4, OSBPL9, PCM1, PCNT, PDCD10, PDGFRB, PDHX, PDPK1, PDXP, PIK3C2A, PIP4P1, PIP5K1A, PLCB3, PLK1, PLXNA1, PLXNA2, PLXNB2, PMS2, PNPLA6, POLR1F, PPAT, PPP2R1B, PRC1, PRKACB, PRKAR1A, PRKAR2B, PRKRA, PRORP, PTEN, PTP4A2, PTPN12, QRSL1, RAB13, RABGGTB, RACGAP1, RAF1, RANBP2, RANGAP1, RAP1A, RASA1, RBMX, RMI1, ROCK1, RPL10L, RPL14, RPL27A, RPL28, RPL6, RPS23, RPS8, RRAGC, RRAS, RRAS2, RTF1, SAFB, SCP2, SDHB, SDHC, SEL1L, SERBP1, SERPINC1, SGTA, SHMT1, SHMT2, SKP2, SMAD4, SMARCE1, SMG7, SMN1, SMPD4, SNRPF, SNU13, SNW1, SOS1, SQSTM1, SRC, SRSF10, SRSF9, SSU72, STON2, SUCLG2, SUMO1, SUMO2, TARDBP, TAX1BP1, TBC1D4, TDRD3, TELO2, TGS1, TIA1, TIAL1, TIMELESS, TNIP1, TNRC6C, TOP3A, TRAF2, TRIM27, TRIM33, TRIP13, TRMT10C, TRMT112, TRMT61B, TRUB2, TSC2, TSNAX, TTI1, TXNL4A, UBAP2L, UBE2C, UBE2S, UBXN1, UNC5B, UNC5C, UNG, UPF3B, UQCR10, USP48, UTP6, VBP1, VPS26C, VPS4A, WDR5, WDR77, WFS1, WWP2, YARS2, YTHDF3, ZNF622, ZSWIM8, ZYG11B
Column: 41467_2025_59457_MOESM8_ESM.xlsx-Fig_5h-Unnamed_1

Genes (36): AGO2, CAPRIN1, CDC20, CDC45, CHD5, CSNK1G1, DDX3X, DMXL2, DNAJB1, DYRK1A, EIF4B, EIF4EBP2, FMR1, G3BP2, GOLGA2, HNRNPF, IGHMBP2, IPO5, KPNB1, LSM1, MED1, NUP62, NUP98, PRKAR1A, SAA1, SF3B5, SMARCA1, SOS1, SPTBN2, SYN1, TAF15, TARDBP, TIA1, UBR1, YTHDF2, YTHDF3
Column: 41467_2025_59457_MOESM8_ESM.xlsx-Fig_6g-Fig_6g; 41467_2025_59457_MOESM8_ESM.xlsx-Fig_6g-Unnamed_7

Genes (121): ACIN1, ACOT1, ACOT7, ACTBL2, ACTG1, AIP, AKAP12, ALDH1A2, ASCC2, ATG3, ATP5F1D, ATP5ME, BACC1, BOLA2B, BRD2, BTF3L4, CCDC22, CCT3, CDC37, CDKN2A, CDV3, CFAP410, CIAO2B, CLTA, COMMD6, COTL1, COX14, COX5A, COX6B1, CPD, CTNNA1, CTPS2, DCTN2, DDT, DPCD, DPF2, DSTN, DTD1, EIF4E, ENY2, EXOC4, FAM50A, FDX1, FUS, GOLGA2, GRPEL1, GYG1, H2AC18, H2AC8, H2BC21, H3-3B, H3C12, H3C13, H4C6, HDGFL2, HMGA1, HSPA14, HSPA4L, IST1, KHSRP, LIG3, LSM1, LSM2, LSM8, MAGOHB, MAPK3, MIF, MMACHC, MPST, MRPL11, MRPL30, NAPA, NDUFAF2, NDUFS8, NEDD8, NOLC1, NOP14, NRBP1, NXF1, PAAF1, PBDC1, PDAP1, PDCD5, PFDN1, PIN1, PLIN3, PML, POLE, POLE3, POLR1G, POLR3C, PPIA, PPM1G, PPP1R14B, PRKAR1A, PSPH, PURA, QKI, RAB24, RABGGTB, RANGAP1, RBM22, RPL22, RPL22L1, RPL37A, RPLP1, RPS21, RPS27A, SAP30BP, SCFD1, SEC22B, SF3A3, SNX4, STUB1, TBCB, TIMM10, TIMM8A, TOMM7, TSR2, UPF2, ZNRD2
Column: 41467_2025_59457_MOESM8_ESM.xlsx-Fig_S4-Fig_S4h

Genes (113): ACOT7, ATP5ME, CCT3, CDC37, CDKN2A, COMMD6, COTL1, COX14, COX5A, COX6B1, CPD, CTNNA1, DCTN2, DPF2, DSTN, EXOC4, GRPEL1, H2AC18, H2AC8, H2BC21, H3-3B, H3C12, H3C13, H4C6, HIGD1A, HMGA1, HSD17B7, HSPA14, HSPA4L, IGF2BP2, KHSRP, LAMTOR5, LIG3, LNPK, LSM1, LSM2, LSM8, MAGOHB, MAPK3, MEMO1, MIF, MPST, MRPL11, MRPL30, MRPL51, NAP1L4, NAPA, NDUFAF2, NDUFS8, NEDD8, NOLC1, NOP14, NXF1, PBDC1, PCMT1, PDAP1, PDCD5, PFDN1, PIN1, PLIN3, PML, POLE, POLE3, POLR3C, PPIA, PPM1G, PRKAR1A, PRKAR2A, PSPH, PURA, PYM1, QKI, RAB24, RABGGTB, RANGAP1, RBM22, RBP1, RPL22, RPL22L1, RPL37A, RPLP1, RPS21, RPS27A, SAP30BP, SCFD1, SEC22B, SF3A3, SNX4, SNX5, SPCS3, STUB1, TBCB, THOC1, THUMPD1, TIMM10, TIMM8A, TMOD3, TMSB4X, TOE1, TOMM7, TRAPPC3, TSG101, TSR2, TTC4, TUBA1A, UBE2I, UBQLN2, UBXN7, UPF2, UQCRH, VAMP3, ZNF787, ZNRD2
Column: 41467_2025_59457_MOESM8_ESM.xlsx-Fig_S4-Unnamed_34

Genes (119): ACTL8, AFP, ALDH6A1, ALG1, ALG2, ANAPC10, APOBEC3B, APOBEC3C, ARG1, ATAD3A, AURKAIP1, BAZ1A, CALML5, CARD16, CASP14, CC2D1B, CHD2, CHEK1, CKS2, CLK2, CLTC, COL7A1, COMMD10, COMMD3, COX6C, CP, DERL1, DES, DSC1, DSC3, DSG1, DSP, EDIL3, ELOVL5, EMC6, EPPK1, F2, FASTKD5, FLG2, FUS, GALK1, GAR1, GFAP, GOSR2, GSTZ1, H1-6, H3C12, H3C13, HDGFL2, IPO11, ITGA1, ITGAV, KEAP1, KIF23, KPRP, KRT13, KRT16, KRT17, KRT31, KRT6B, KRT78, LBR, LUC7L2, LYZ, MAP4K4, MARK2, MASTL, MGMT, MORF4L1, MRPL53, MRPS10, MRPS15, MT-CO3, MYH10, NCOA4, NDUFS6, NEB, NEDD4L, NHP2, NKAP, NKAPD1, NOP16, NSUN4, NUDT3, NUP54, PBDC1, PM20D2, PPP1R10, PRKDC, PRORP, PRR4, PRRC2A, PTPN2, RARS2, RNPS1, RP9, RPL36A, RPS15, SCYL2, SDHC, SH3GLB1, SNRNP27, SNRNP70, SNRPE, SNRPG, SREK1, SRSF11, SRSF12, SURF1, SURF2, SYVN1, TACO1, TARS2, TFB2M, TRA2A, TTC9C, TUBGCP4, UBQLN4, URB1
Column: 41467_2025_59457_MOESM8_ESM.xlsx-Fig_S6-Fig_S6a

Genes (112): ALG2, APOBEC3C, ARG1, CHD2, CHMP3, CKS2, CLK2, CNOT10, COMMD3, COX6C, CP, DSG1, DSP, EPPK1, F2, FLG2, GFAP, GOSR2, H3C12, H3C13, HDGFL2, ITGAV, KEAP1, KIF23, KPRP, KRT16, KRT17, KRT31, KRT6B, KRT78, KRT82, KRT83, KRT84, LBR, LETMD1, LGALS7B, MASTL, MGMT, MGST3, MORF4L1, MRPL53, MRPS10, MRPS15, MT-CO3, MYH10, NDUFS6, NEB, NHP2, NKAP, NOP16, NSUN4, NUP54, PBDC1, PGAM5, PKP1, PRKDC, PRORP, PRR4, PTPN2, PTPN9, RACGAP1, RARS2, RBPJ, RNPS1, RP9, RPL36A, RPS15, SCYL2, SDHC, SERPINB12, SERPINB6, SH3GLB1, SH3KBP1, SLC25A10, SLC39A7, SNRNP27, SNRNP70, SNRPE, SNRPG, SREK1, SREK1IP1, SRSF11, SRSF12, SURF1, SURF2, SYVN1, TACO1, TAF15, TARS2, TECR, TFB2M, TGM3, THBS1, TMA7, TMEM258, TMEM70, TOP1, TRA2A, TRAF2, TRIT1, TTC9C, UBQLN4, UFD1, UQCC1, URB1, URB2, UTP3, VAMP7, VARS2, WDR55, XPOT, YTHDF1
Column: 41467_2025_59457_MOESM8_ESM.xlsx-Fig_S6-Unnamed_1

Genes (90): ACOT1, ACTG1, APOO, ARL3, ATP5F1D, ATP5PD, BOLA2B, BRD2, BTF3L4, CCDC22, CCT3, CDC37, CDKN2A, CFL1, CHTOP, CLNS1A, CLPX, CLTA, COX5A, COX6B1, DCTN2, DPF2, EEF1B2, EIF4E, ELAVL1, ENY2, EPN1, ERH, FDX1, FH, GATAD2A, GRPEL1, HGS, HNRNPM, IGF2BP2, KHSRP, KIN, LNPK, LSM1, LSM2, LSM8, LTV1, MEPCE, MRM3, MRPL30, MRPL55, MRPS14, NAPA, NDUFAF2, NDUFS8, NEDD8, NOL7, NOP14, NXF1, PDCD5, PFDN1, PLIN3, POU2F1, PPIA, PREB, RAB5A, RBM22, RBM3, RBM39, RBMX, RPL22L1, RPL23A, RPLP1, RPS15, RPS18, RPS21, SAP30BP, SAR1A, SCFD1, SEC22B, SF3A3, SNAP23, SNRPA, SNX1, SNX3, SNX4, SRSF10, SRSF2, SRSF3, SRSF6, SRSF7, TBCB, TJP2, UQCRB, UQCRC1
Column: 41467_2025_59457_MOESM8_ESM.xlsx-Fig_S6-Fig_S6b

Genes (90): ACOT7, ATP5PD, CCT3, CDC37, CDKN2A, CFL1, COMMD9, COX5A, COX6B1, DSTN, ELAVL1, EPN1, ERH, GATAD2B, GLRX5, GRPEL1, HGS, HNRNPM, HSPA4L, IDH3A, IGF2BP2, IST1, KHSRP, LSM1, LSM2, LSM8, MRPL30, MRPL55, MRPS14, MRPS23, MTX2, NDUFS8, NOP14, NSD3, NXF1, PCNT, PDCD5, PFDN1, POLE3, PPIA, PPM1G, RAB5A, RANGAP1, RBM22, RBM3, RBM39, RBMX, RPL22L1, RPL23A, RPLP1, RPS15, RPS18, RPS21, RPS28, SAR1A, SCFD1, SEC22B, SF3A3, SMARCD2, SNAP23, SNRPA, SNX1, SNX3, SNX4, SNX5, SRSF10, SRSF2, SRSF3, SRSF6, SRSF7, SRSF9, STUB1, TAF15, THOC1, TMSB4X, TRAPPC3, TSG101, TTC4, TUBA1A, UBQLN2, UBXN7, UQCRB, UQCRC1, UQCRH, VAMP3, VPS33A, YBX3, YLPM1, YY1, ZYX
Column: 41467_2025_59457_MOESM8_ESM.xlsx-Fig_S6-Unnamed_15

Genes (670): AAMP, AAR2, AARS2, ABCB11, ABCD3, ABCF3, ABI1, ACAA1, ACADSB, ACADVL, ACAT1, ACOX3, ACSF2, ACTBL2, ADCY5, ADD1, ADD2, ADD3, AFG3L2, AGO2, AHCY, AK4, AK5, AKT1, ALB, ALDH18A1, ALDH2, ALDOB, ALG2, ANAPC1, ANKZF1, AP2A2, AP4M1, APOB, APOBEC3C, APP, ARAF, ARFGEF1, ARHGEF12, ARHGEF7, ARL1, ARL8B, ARMCX1, ARMCX2, ATAD3A, ATAD3B, ATG3, ATL3, ATM, ATP13A1, ATP1B1, ATP2B1, ATP5F1D, ATP6AP1, ATP6V0A2, ATP6V0D1, ATXN2, ATXN2L, AURKB, BABAM1, BAG2, BBX, BCKDHA, BCKDHB, BCR, BET1, BICD2, BLM, BRIP1, BTAF1, CAB39, CAPRIN1, CARHSP1, CASK, CASP3, CAV1, CCDC124, CCM2, CCZ1B, CDC20, CDC45, CDK4, CELF1, CELF3, CEP131, CEP170, CHLSN, CHMP3, CHN1, CHUK, CIRBP, CKS2, CLCN7, CLINT1, CLK3, CLNS1A, CLTC, CLTCL1, CNBP, CNDP2, CNNM3, CNP, COG5, COG8, COIL, COL5A1, COMMD3, COMMD9, COMT, COQ5, COQ8A, COX6B1, CPEB4, CPSF2, CPT2, CRABP1, CSNK1A1, CSNK1E, CSNK1G3, CSNK2B, CTNNA1, CTNND1, CTSC, CYB5B, CYB5R1, DAZAP1, DCAKD, DCX, DDI2, DDX20, DDX3X, DDX55, DECR1, DERL2, DFFA, DHRS13, DHTKD1, DHX30, DICER1, DIRAS2, DKC1, DLAT, DLG1, DLG5, DLST, DNAJB1, DNPH1, DOCK1, DOLK, DOLPP1, DPAGT1, DST, DUSP3, DVL2, DVL3, DYNLT1, EARS2, ECHS1, EGFR, EIF4G1, EIF6, ELAVL4, EMC3, EMC8, ENAH, EP400, EPB41, EPB41L5, EPDR1, EPHA2, EPHA7, EPN1, EPS15L1, ERAL1, ERCC4, ERLIN2, EXOC2, F2, F5, FAM120A, FAM120C, FAM168A, FARP1, FARP2, FARS2, FASTKD2, FASTKD5, FBL, FDXR, FHL3, FLOT1, FLOT2, FMNL2, FMR1, FNDC3B, FOXRED1, FTH1, FUS, FXR2, FYTTD1, G3BP2, GAA, GAB2, GABARAPL2, GAK, GBA1, GCA, GCDH, GCN1, GEMIN4, GET3, GFM2, GK3, GLDC, GLS, GLUL, GNA11, GNA13, GNA14, GNAI1, GNAI2, GNAO1, GNAQ, GNAS, GOLGA2, GOPC, GPX4, GPX7, GRK2, GRSF1, GSDME, GTPBP1, GTPBP6, GULP1, HADHA, HAUS2, HBA2, HCCS, HGS, HIP1, HMGA1, HMGB2, HMGB3, HMGCS1, HMGN1, HMGN2, HMGN4, HNRNPF, HPCAL1, HRAS, ICA1, IDH3A, IDH3B, IDI1, IFT27, IMPDH1, INPPL1, INTS13, INTS4, IPO4, IPO5, IRF2BP1, ISCU, ISOC1, ITIH3, ITM2C, ITPR1, KCNH2, KCTD10, KDELR1, KDM3B, KEAP1, KHSRP, KIF15, KIF23, KIF26B, KIF3A, KIF4A, KLHL13, KPNA4, KPNB1, KRIT1, KRT13, KRT31, KRT85, L2HGDH, L3MBTL2, LAMTOR1, LAMTOR2, LAMTOR3, LAMTOR5, LARP4B, LGALS7B, LIG1, LLGL1, LONP1, LPCAT3, LRPPRC, LSM12, LYN, LYZ, MACROD1, MAD2L2, MAN1B1, MAP1B, MAP1LC3A, MAP4, MAPK1IP1L, MAPRE1, MARF1, MARK3, MBD1, MBNL1, MCM3AP, ME2, MED1, MED20, MEN1, METTL15, MEX3B, MKRN2, MMS19, MOCS3, MORF4L2, MOV10, MRPL10, MRPL11, MRPL13, MRPL14, MRPL24, MRPL3, MRPL33, MRPL53, MRPS12, MRPS15, MRPS16, MRPS17, MRPS18B, MRPS2, MRPS21, MRPS23, MRPS24, MRPS26, MRPS5, MSI1, MSI2, MT-CYB, MT1E, MTCL2, MTIF2, MTMR4, MYADM, MYCBP2, MYH10, MYO10, MYO1B, MYO1C, NAA16, NBR1, NCAPG2, NCOA5, NDUFA10, NDUFB3, NDUFC2, NDUFS8, NEK7, NELFCD, NHEJ1, NMD3, NME2, NOA1, NOB1, NOLC1, NOM1, NRP1, NSF, NSUN4, NT5C1A, NUB1, NUBP1, NUFIP2, NUP210, NUP50, NUP54, NUP62, NUP88, NUP98, NXN, OARD1, ODR4, OPTN, ORC4, OSBP, OSBPL11, OSBPL9, OSGEPL1, OXR1, P4HA1, P4HB, PABPC4, PAICS, PARD3, PCBP2, PCBP3, PCM1, PCNP, PCNT, PDCD10, PDGFRB, PDHX, PDIA5, PDPK1, PDXDC1, PDXK, PDXP, PEA15, PEF1, PEG10, PELO, PEX1, PEX3, PFDN4, PHF20L1, PHKB, PIBF1, PIK3C2A, PIN1, PIN4, PIP4P1, PIP5K1A, PLCB3, PLK1, PLXNA1, PLXNA2, PLXNB2, PNPLA6, POLR1E, POLR1F, POLRMT, PPAT, PPIL3, PPOX, PPP2R1B, PPP4R1, PRAME, PRC1, PRDX4, PRKACB, PRKAR1A, PRKAR2B, PRKRA, PRORP, PRRC2A, PRRC2C, PSMB6, PTBP3, PTEN, PTGR3, PTK7, PTP4A2, PTPA, PTRH1, PTRHD1, PUM1, PURB, PWP1, RAB13, RAB27A, RAB2B, RAB32, RAB35, RAB39A, RACGAP1, RAF1, RANBP1, RANBP2, RANBP6, RANGAP1, RAP1A, RAP1GDS1, RASA1, RASA4, RBM10, RBM17, RBM24, RBM3, RBMS1, RBMX, RBP1, RC3H1, REPS1, RET, RHEB, RHOT2, RIPK1, RMC1, RMDN2, RMI1, RNASEH2C, RNF214, RNF31, RNF5, RNH1, RPA1, RPL10L, RPL13A, RPL14, RPL27A, RPL28, RPL6, RPS23, RPS8, RRAGC, RRAS, RRAS2, RTF1, RTRAF, S100A14, S100A6, SACK1C, SAFB, SARM1, SCAMP3, SCP2, SDF2, SDHB, SDHC, SEL1L, SERBP1, SERF2, SERPINC1, SETX, SF3B5, SFXN3, SGTA, SH3GLB1, SHMT1, SHMT2, SKIC2, SLC27A4, SLC30A1, SLC30A9, SLC35B1, SLC35E1, SLURP1, SMAD4, SMAP2, SMARCA2, SMARCE1, SMG1, SMG7, SMN1, SMPD4, SNRPF, SNU13, SNW1, SNX7, SNX8, SOS1, SP100, SPCS1, SPG21, SQSTM1, SRC, SREK1, SRI, SRSF10, SRSF9, STAU1, STAU2, STK38L, STK39, STOM, STON2, SUCLG2, SUGP2, SUMF2, SUMO1, SUMO2, SVIL, SYNE2, SYT11, TAF15, TAMM41, TARDBP, TAX1BP1, TBC1D4, TDRD3, TELO2, TFG, THNSL1, THYN1, TIA1, TIAL1, TMEM11, TMEM70, TMLHE, TNIP1, TNRC6C, TOMM70, TOP3A, TRABD, TRAF1, TRAF2, TRIM25, TRIM27, TRIM33, TRIM46, TRIP13, TRMT10C, TRMT112, TRUB2, TSLIG3A, TSNAX, TTC1, TTC27, TTI1, TUBA1B, TUBB, TUBB4A, TWNK, TXNL4A, UBA3, UBA6, UBAC2, UBAP2L, UBE2C, UBE2Q1, UBE2S, UBE3C, UBE4B, UBR2, UBXN1, UFSP2, UNC5B, UNC5C, UQCR10, URGCP, USP34, USP48, UTP6, VAT1, VBP1, VKORC1, VPS39, VPS4A, VPS52, VTN, WBP2, WDR5, WDR6, WDR77, WFS1, WIZ, WWP2, YARS2, YIF1A, YTHDF2, YTHDF3, YWHAG, ZC3H7A, ZC3HAV1, ZFYVE1, ZKSCAN1, ZMYM3, ZNF24, ZNF384, ZNF622, ZSWIM8, ZWILCH
Column: 41467_2025_59457_MOESM8_ESM.xlsx-Fig_S7-Fig_S7a

Genes (674): AAR2, AARS2, ABCB11, ABCD3, ABCF3, ACAA1, ACADSB, ACADVL, ACAT1, ACOX3, ACSF2, ACTBL2, ADCY5, ADD1, ADD2, ADD3, AFG3L2, AGO2, AHCY, AK4, AK5, AKT1, ALB, ALDH18A1, ALDH2, ALDOB, ANKZF1, AP2A2, AP4M1, APOB, APOBEC3C, APP, ARAF, ARFGEF1, ARHGEF12, ARHGEF7, ARL1, ARL8B, ARMCX1, ARMCX2, ATAD3A, ATAD3B, ATG3, ATL3, ATM, ATP13A1, ATP1B1, ATP2B1, ATP5F1D, ATP6AP1, ATP6V0A2, ATP6V0D1, ATXN2, ATXN2L, BABAM1, BAG2, BBX, BCKDHA, BCKDHB, BCR, BET1, BICD2, BLM, BRIP1, BTAF1, CAB39, CAPRIN1, CARHSP1, CASK, CASP3, CAV1, CCDC124, CCM2, CCZ1B, CDC20, CDC45, CDK4, CELF1, CELF3, CEP170, CHD5, CHLSN, CHN1, CHUK, CIRBP, CKS2, CLCN7, CLINT1, CLK3, CLNS1A, CLTC, CLTCL1, CNBP, CNDP2, CNP, COG8, COIL, COL5A1, COMMD3, COMMD9, COMT, COQ5, COQ8A, COX6B1, CPEB4, CPSF2, CPT2, CRABP1, CSNK1A1, CSNK1E, CSNK2B, CTNNA1, CTNND1, CTSC, CYB5B, CYB5R1, DAZAP1, DCAKD, DCX, DDI2, DDX20, DDX3X, DDX55, DECR1, DFFA, DHRS13, DHTKD1, DHX30, DICER1, DIRAS2, DKC1, DLAT, DLG1, DLG5, DLST, DNAJB1, DNPH1, DOCK1, DOLPP1, DPAGT1, DPM3, DST, DUSP3, DVL2, DVL3, DYNLT1, EARS2, ECHS1, EGFR, EIF4B, EIF4G1, EIF6, ELAVL4, EMC3, EMC8, ENAH, EPB41, EPB41L5, EPDR1, EPHA2, EPHA7, EPN1, EPS15L1, ERAL1, ERCC4, ERLIN2, EXOC2, F2, F5, FAM120A, FAM120C, FAM168A, FARP1, FARS2, FASTKD2, FASTKD5, FBL, FDXR, FHL3, FLOT1, FLOT2, FMNL2, FMR1, FNDC3B, FOXRED1, FTH1, FUS, FXR2, FYTTD1, G3BP2, GAA, GAB2, GABARAPL2, GAK, GBA1, GCA, GCDH, GCN1, GEMIN4, GET3, GK3, GLA, GLDC, GLS, GLUL, GNA11, GNA13, GNA14, GNAI1, GNAI2, GNAO1, GNAQ, GNAS, GOLGA2, GOLPH3, GOPC, GPX4, GPX7, GRK2, GRSF1, GSDME, GTPBP1, GTPBP6, GULP1, HADHA, HAUS2, HBA2, HCCS, HGS, HIBADH, HIP1, HMGA1, HMGB2, HMGB3, HMGCS1, HMGN1, HMGN2, HNRNPF, HPCAL1, HRAS, ICA1, IDH3A, IDH3B, IDI1, IFT27, IGHMBP2, IMPDH1, INPPL1, INTS13, INTS4, IPO4, IPO5, IRF2BP1, ISCU, ISOC1, ITIH3, ITM2C, ITPR1, KCNH2, KCTD10, KDELR1, KDM3B, KEAP1, KHSRP, KIF23, KIF26B, KIF3A, KIF4A, KLHL13, KPNB1, KRIT1, KRT13, KRT31, KRT85, L2HGDH, L3MBTL2, LAMTOR2, LAMTOR3, LAMTOR5, LARP4B, LGALS7B, LIG1, LLGL1, LONP1, LPCAT3, LRPPRC, LSM1, LSM12, LYN, LYZ, MACROD1, MAD2L2, MAN1B1, MAP1B, MAP1LC3A, MAP4, MAPK1IP1L, MAPRE1, MARF1, MARK3, MBD1, MBNL1, ME2, MED1, MED20, MEN1, METTL15, MEX3B, MKRN2, MMS19, MOCS3, MORF4L2, MOV10, MRPL10, MRPL11, MRPL13, MRPL14, MRPL24, MRPL3, MRPL33, MRPL53, MRPS12, MRPS15, MRPS16, MRPS17, MRPS18B, MRPS2, MRPS21, MRPS23, MRPS24, MRPS26, MRPS5, MSI1, MSI2, MT-CYB, MT1E, MTCL2, MTIF2, MTMR4, MVB12A, MYADM, MYCBP2, MYH10, MYO10, MYO1B, MYO1C, NAA16, NBR1, NCAPG2, NCOA5, NDUFA10, NDUFB3, NDUFC2, NDUFS8, NEK7, NELFCD, NHEJ1, NMD3, NME2, NOA1, NOB1, NOLC1, NOM1, NRP1, NSF, NSUN4, NT5C1A, NUB1, NUBP1, NUDT2, NUFIP2, NUMB, NUP210, NUP50, NUP54, NUP62, NUP88, NUP98, NXN, OARD1, ODR4, OPTN, ORC4, OSBP, OSBPL9, OSGEPL1, OXR1, P4HA1, P4HB, PABPC4, PAICS, PCBP2, PCBP3, PCM1, PCNP, PCNT, PDCD10, PDGFRB, PDHX, PDIA5, PDPK1, PDXDC1, PDXK, PDXP, PEA15, PEF1, PEG10, PELO, PEX1, PEX3, PFDN4, PHF20L1, PHKB, PIBF1, PIK3C2A, PIN1, PIN4, PIP4P1, PIP5K1A, PLCB3, PLK1, PLXNA1, PLXNA2, PLXNB2, PMS2, PNPLA6, POLR1F, POLRMT, PPAT, PPIL3, PPOX, PPP2R1B, PPP4R1, PRAME, PRC1, PRDX4, PRKACB, PRKAR1A, PRKAR2B, PRKRA, PRORP, PRRC2A, PRRC2C, PSMB6, PTBP3, PTEN, PTGR3, PTK7, PTP4A2, PTPA, PTPN12, PTRH1, PTRHD1, PUM1, PURB, PWP1, QRSL1, RAB13, RAB27A, RAB2B, RAB32, RAB35, RAB39A, RABGGTB, RACGAP1, RAF1, RANBP1, RANBP2, RANBP6, RANGAP1, RAP1A, RAP1GDS1, RASA1, RASA4, RBM10, RBM17, RBM24, RBM3, RBMS1, RBMX, RBP1, RC3H1, REPS1, RET, RHEB, RHOT2, RIPK1, RMC1, RMDN2, RMI1, RNASEH2C, RNF214, RNF31, RNF5, RNH1, ROCK1, RPA1, RPL10L, RPL13A, RPL14, RPL27A, RPL28, RPL6, RPS23, RPS8, RRAGC, RRAS, RRAS2, RTF1, RTRAF, S100A14, S100A6, SACK1C, SAFB, SARM1, SCAMP3, SCP2, SDF2, SDHB, SDHC, SEL1L, SERBP1, SERF2, SERPINC1, SETX, SF3B5, SFXN3, SGTA, SH3GLB1, SHMT1, SHMT2, SKIC2, SKP2, SLC27A4, SLC30A1, SLC30A9, SLC35B1, SLC35E1, SLURP1, SMAD4, SMAP2, SMARCE1, SMG7, SMN1, SMPD4, SNRPF, SNU13, SNW1, SNX7, SNX8, SOS1, SPCS1, SPG21, SPTBN2, SQSTM1, SRC, SREK1, SRI, SRSF10, SRSF9, SSU72, STAU1, STAU2, STK38L, STK39, STOM, STON2, SUCLG2, SUGP2, SUMF2, SUMO1, SUMO2, SVIL, SYNE2, SYT11, TAF15, TAMM41, TARDBP, TAX1BP1, TBC1D4, TDRD3, TELO2, TFG, TGS1, THNSL1, THYN1, TIA1, TIAL1, TIMELESS, TMEM11, TMEM70, TMLHE, TNIP1, TNRC6C, TOMM70, TOP3A, TRABD, TRAF1, TRAF2, TRAF3IP2, TRIM25, TRIM27, TRIM33, TRIM46, TRIP13, TRMT10C, TRMT112, TRMT61B, TRUB2, TSC2, TSLIG3A, TSNAX, TTC1, TTC27, TTI1, TUBA1B, TUBB, TUBB4A, TWNK, TXNL4A, UBA3, UBA6, UBAC2, UBAP2L, UBE2C, UBE2Q1, UBE2S, UBE3C, UBE4B, UBR1, UBR2, UBXN1, UFSP2, UNC5B, UNC5C, UNG, UPF3B, UQCR10, URGCP, USP34, USP48, UTP6, VAT1, VBP1, VKORC1, VPS26C, VPS39, VPS4A, VPS52, VTN, WBP2, WDR5, WDR6, WDR77, WFS1, WIZ, WT1, WWP2, YARS2, YIF1A, YTHDF2, YTHDF3, YWHAG, ZC3H7A, ZC3HAV1, ZFYVE1, ZKSCAN1, ZMYM3, ZNF24, ZNF384, ZNF622, ZSWIM8, ZWILCH, ZYG11B
Column: 41467_2025_59457_MOESM8_ESM.xlsx-Fig_S7-Unnamed_1

Paper: PMC12064718 (part 2 of 2)
